Paper: PMC9876746
Source: Rummagene, which extracts columns of genes from supplementary tables. Genes are given as human symbols even where the study used another organism, and not in the table's order.

Column: main.nxml--Symbol
Caption: values, the top20 hub genes related to testicular development and spermatogenesis are listed in **Table 3**  Information on top20 hub genes related to testicular development and spermatogenesis in Simmental bullsTY0 vs. TY1ODF1MAELTNP1PRM2TNP2ROPN1LPLD6AURKATDRD5CCT2TEKT2MNS1DDX4FKBP6CDK2PLCZ1SPATA6ADAM2SYCE1TDRD7
Genes (20): ADAM2, AURKA, CCT2, CDK2, DDX4, FKBP6, MAEL, MNS1, ODF1, PLCZ1, PLD6, PRM2, ROPN1L, SPATA6, SYCE1, TDRD5, TDRD7, TEKT2, TNP1, TNP2
